Paper: PMC4241214
Gene lists read by software from the paper's tables and supplementary files (Rummagene). Names were converted to human gene symbols, whatever the organism studied; row order is not kept.

Column: 12920_2014_Article_62.nxml--Unnamed_0
Caption: We designed and evaluated a **1**  Codon and gene coverage of the 1052-amplicon panelABL1AKT1AKT2BRAFCDH1*CDK4CDKN2A*CEBPA*CREBBPCTNNB1*EGFR*ERBB2FESFGFR1*FGFR3FLT3FOXL2GATA1GNA11GNAQHIF1A*HRAS*IDH1IDH2IKBKBJAK2KIT*KRAS*MEN1*METMPLNF2*NOTCH1*NPM1NRASPAX5PDGFRAPIK3CAPIK3R1*PTCH1*PTEN*PTPN11RB1*RETSMAD4*SMARCB1*SMO*SRC*STK11*TP53*VHL
Genes (28): ERBB2, PAX5, FLT3, FOXL2, RET, AKT1, GNA11, CDK4, MET, FGFR3, PIK3CA, GATA1, NRAS, IDH2, PTPN11, BRAF, ABL1, CREBBP, IKBKB, FES, MPL, VHL, IDH1, NPM1, PDGFRA, GNAQ, JAK2, AKT2
